Paper: PMC6303340
Gene lists read by software from the paper's tables and supplementary files (Rummagene). Names were converted to human gene symbols, whatever the organism studied; row order is not kept.

Column: 41467_2018_7801_MOESM4_ESM.xlsx-Feuil1-Unnamed_0
Caption: potential role of miRNAs in the pathogenesis of CMML, we examined the expression of 85**1**  Supplementary Table 2
Genes (347): SSH2, MT-CO3, PPP1R2, BAZ2B, GSN, GDI1, DSE, BTG2, SUMO3, HLA-C, IRAK2, HLA-A, BRPF3, AHR, PLA2G7, PLBD2, TMEM164, TMSB4X, MT-CO2, EEF2, WAC, LYZ, FMNL3, MPEG1, C2CD5, NFYB, STAT2, STAT1, RNF145, EIF4G2, ANXA2, MMP9, MIDEAS, PABPC1, CYTH1, DMXL2, TRIM26, LRPPRC, ZNF638, FLNA, ATG16L2, PSME3IP1, ARAP1, PTPN12, SMIM12, TMPO, PLEKHO2, PKM, ZDHHC7, ARFGAP2, CD300E, MT-ND4, MT-ND6, SLA, M6PR, EML3, SIGLEC7, GBP2, LASP1, CHST11, HLA-E, PSAP, TTLL12, RTN1, ARID4A, THBS1, EGR2, COPA, CNPY3, PPP1R15A, LETM1, WDR43, IQGAP1, OAS3, GOLGA2, MT-ND1, DOCK10, GPBP1L1, FNBP1, HSP90AA1, RNF167, PPRC1, DNMT1, ATG3, EMC10, CCDC88A, SMG7, FYRD1, VDAC2, MBNL1, MGRN1, MT-ND5, CCL24, WASHC4, SLC7A11, MFN2, CSF1R, LILRB1, SMAD7, MT-ATP6, DVL3, DOCK8, ITGAL, CSGALNACT2, PAPOLG, RPL13A, DOCK4, CYP1B1, ANKRD11, PCGF3, RNF213, TBC1D5, FCN1, QKI, GOLGA4, ALDOA, MED28, SAMD4B, TET3, TALDO1, XRCC4, MACF1, LPXN, RREB1, LAPTM5, RSRP1, KMT2C, IFI16, CCR1, TLN1, ITGA5, CELF1, RPN1, ARCN1, CYBB, CALM1, CAB39, GRB2, PIK3R5, SH3KBP1, COTL1, SGK1, DRAP1, TGFBI, CAB39L, IRAK3, PTK2B, RNH1, GNAI2, ARHGDIB, MAP4K4, MT-ND2, ITGAX, POLR2B, LRMDA, NDUFA12, SYK, P4HB, MYO1F, PFN1, MSN, TRAPPC9, TPP1, SUSD6, ACTG1, DENND3, MYOF, TNFAIP2, MON2, SF3A3, SDC2, COX4I1, SF1, DICER1, CNP, MT-CYB, CLEC5A, IL1RN, LRP1, OGA, ANPEP, CHTF8, HNRNPC, AMPD2, CUL4A, GOLGB1, VPS13B, PAPOLA, PHC2, SOD2, MACROH2A1, CHD3, G3BP2, KCTD12, PCED1A, HLA-B, PAPSS1, ATP6V1G1, ANXA1, CALR, APLP2, TMSB10, LTBR, WNK1, LRPAP1, PTGS1, EMSY, SRC, MARK2, KMT2E, XRCC6, CD63, KIF5B, MT-ND4L, ANXA5, ACTR3, FGR, TSPAN33, B2M, CARD8, ACTB, SMURF2, LPIN2, PPP1R15B, H1-4, SLC16A3, CYFIP1, CTSS, SERPINB9, SPG7, AP1B1, TXNDC15, ARPC5, ELF4, ZNF106, NUMA1, FNDC3B, CCT4, SERF2, CD74, HNRNPA2B1, PMPCA, JAK1, FUCA1, MYD88, PLEC, MT-CO1, ARHGAP35, GPI, HCFC1, FMN1, NDUFS2, MYH9, SLAMF7, CYP27A1, RPL27A, SH3BP2, ERICH1, DOK3, UCP2, MCL1, KDM6B, GLUL, ST3GAL1, EEF1A1, ABR, LTA4H, PJA2, BRD2, FAM78A, FMNL1, INPP4A, EIF4G1, PEDS1, MYCBP2, SNX1, USP34, NUCLEOLIN, CTSB, EHBP1L1, CTSH, AKAP13, PPP1R18, NUMB, PRPF40A, HNRNPH1, ARHGEF7, CFLAR, PTPRC, KPNB1, WIPF1, DDX5, PBRM1, HCLS1, SYNCRIP, S100A11, RBM15, GOLGA5, UBC, SLTM, FTL, USP3, HCK, TTYH3, NCF2, NFE2L1, AMPD3, PLEKHO1, UBAP2L, TNPO1, SEC23B, SRRM2, PRPF8, KDM5A, LILRB2, ABCC3, OAS2, DOCK2, CSDE1, TNIP1, TNFRSF1A, PHF8, LCP1, TGFB1, LMNA, AP1G2, ITGB2, MYO1E, CAPN2, NAT10, MADD, FTH1, ERBIN, WWP2, HNRNPR, EWSR1, ZYX, HEATR1, TNS3, NOTCH2, CD44, MICAL2, SETD2, HSP90B1, AHNAK, STAB1, KIAA0513

Column: 41467_2018_7801_MOESM5_ESM.xls-Cla_vs_nonCla_quadruplet_DEG_ts-Gene
Caption: (Supplementary Table 2) and predicted to be hsa-miR-150 targets using TargetScan algorithm, we selected TET**3**  Supplementary Table 3
Genes (2071): SV2A, PRC1, C1QA, SERPINB6, XPNPEP2, SERBP1, LAMP2, WDTC1, TSPO, CLEC11A, SEC22B, SFMBT2, STEAP4, SFTPD, NCAPD3, FMO5, TNS3, CORO1C, HEXIM1, NCKAP1L, HSD17B8, SH3PXD2A, AIG1, GPCPD1, SYK, RNF24, RTN2, RASA3, IER5, HEBP1, PTGIR, STEAP3, CD36, PSRC1, CTSD, NBEAL2, BCL6, AKAP11, FBXO31, TMEM71, SIPA1L2, SOD1, NR2C2, QPRT, ANKRD13A, LFNG, ZNF469, FAM110A, SGMS2, IPCEF1, LLGL1, CTNNAL1, DUSP23, UBOX5, PLAUR, DYRK1B, LPAR2, HIF1AN, CHST15, SH3RF1, NFKBIL1, RAD17, ARMC2, CASTOR1, CBX2, SLC44A1, TRAIP, IRF7, RNF217, RILPL2, FARP2, PPP1R18, AKR1A1, SERPINB10, HAS1, DAPK2, RPL37, SNRNP25, NBDY, LZTS2, IFI6, PLXND1, FOLR2, ZNF512B, MMP9, TP53INP1, ETHE1, SPTSSA, VPS29, CPNE2, HSBP1L1, CD79B, TNFSF13B, KRCC1, FOLR3, SCAF4, EPHB6, SERPINH1, ZFAND5, COL6A1, TTC27, KIAA0040, SPAG7, MPO, AMPD3, FBXO41, STAC3, ARHGAP26, ST6GALNAC4, VPS9D1, RNF41, IL6R, TMEM134, RAP1B, NFE2L1, PROC, FGFR1, ARID5B, LONRF3, TSEN54, ELK3, NRM, MYL6B, VCAN, MINPP1, MRPS15, ABCC4, RUFY4, PDPK1, TDRD9, SDSL, RRBP1, USP13, WNT5A, COQ8A, PEA15, SERTAD1, NDEL1, SPINT2, MCM7, SIRPA, BMAL2, PLXNB2, AZU1, PGGHG, ARSB, DOCK5, CCDC71L, BANK1, RNF187, SYNJ2, SYNGAP1, TBC1D2, LMNB1, FCGRT, EBI3, IL10, STX1A, MICAL2, P2RY10, RBM43, IL6ST, ZNF277, CHD5, TENT5A, ARAP2, ESD, ADRB1, CDC42EP1, ZFYVE28, IL1RN, ATP8B2, GBA1, ZBTB14, OAS1, WLS, GDPD5, CD247, PPM1L, MTARC1, PRR11, ANGEL1, PHLDB3, CAPN5, ISG20, CCR2, TSLIG3A, CCL2, SEC62, LGALS3, LKAAEAR1, EPHB2, SEMA6B, ULK2, PRLR, RBMS2, CD82, PXK, FMNL3, CES1, SMYD5, TSPAN14, NCF2, STK32C, AKT3, SERPINF1, CMTM8, RFWD3, LMNA, FURIN, PTPN12, ICA1, PTPN22, RNF130, NCOA3, N4BP1, GPR162, ARRB1, KIF3C, ADHFE1, IFT122, SRBD1, KDM5B, TMEM170B, TCEAL3, PHC1, BZW1, SERPINE1, SPRED2, MSMO1, PLD3, DRD4, IL27, TMEM131L, CLEC7A, STARD10, UAP1, PLEKHG3, PRKAG2, ZFYVE21, SPR, SNF8, NREP, ZP3, JDP2, SELENON, TIAM2, LYPD2, RCBTB2, MRC1, ATP8B4, CYP2U1, RPGR, ARMH1, CTSH, LIMD1, DEF8, TFCP2L1, TNFSF9, SMARCD3, EPHX1, ELF3, CCDC149, MKNK1, MINK1, TMEM121B, AP1S2, TMT1A, PLIN4, COL8A2, CASS4, OSBPL5, PFKFB2, NPDC1, BDH2, RAB37, ZNF678, UNC119, HSF4, OSCAR, PIM2, CCNG2, MMP14, LYRM9, IQCK, RAB13, TFEC, CCNH, CDCA4, ORAI2, NRGN, ASB2, ZNF706, LY6G6C, MAGED2, HGS, GPR84, ZBTB11, DUSP3, CLN3, DZANK1, NBPF1, MARCHF8, TREM1, OSBPL1A, U2AF2, DHRS7, INPP4A, PLOD1, SLC4A8, COLEC12, MXD4, SEC16B, CEP250, NF2, CXCL16, RELL1, WDR62, ANO10, ZFYVE26, PTPRCAP, TP53, SARM1, FXYD6, STIMATE, GK, SDC4, SNED1, CDA, SNX20, SGCA, S100A6, CPAP, SLC16A5, ALDH1A1, ACSL1, ZDHHC2, TGFB1, MILR1, CNOT6L, PGS1, EHMT2, MALT1, USP43, PLCB3, LGALS3BP, FLNA, CD63, FADS3, LAMB2, ALDH4A1, SCGB3A1, KCNJ15, SIGLEC12, IL17RA, METTL22, MEX3B, ARHGEF17, GTF3C4, TRPV4, OSTC, C1QB, TBC1D2B, FMNL2, RPS6KA1, PSMB3, CD84, NEDD8, TCHP, MFHAS1, DNAAF11, S1PR2, SMIM26, ATP2A3, LHFPL2, MTURN, LATS2, SESN3, ST3GAL6, NECTIN4, DDR1, PGM1, HECTD3, PDZD4, APCDD1, YTHDF1, ZNF664, LDB1, CD300LB, SETD5, CSNK2A3, ASGR2, FKBP1B, THTPA, L3MBTL1, CABP4, FES, NSMF, SLC22A16, COXFA4L3, IL1R2, PRPS2, GUCY1A1, S100A9, GPI, MLF2, SPNS3, SYTL1, MTX1, HEXB, SLC29A3, SIGLEC7, TGIF2, IRF8, GPR20, C5AR2, CACNA1D, PPM1F, OTULINL, CCND2, JARID2, RALB, VSIG10, MEGF6, KDM1B, TMEM209, XRCC3, TNFAIP2, KEL, XYLT1, SMAD1, CREB5, PGBD5, MAP2K6, URB2, MIF4GD, APRT, MORF4L2, LRRC25, DRC10, SLC48A1, RANBP17, DGKZ, TMEM144, TP53I3, CLSTN3, SYTL3, MT1F, ITGAL, CAVIN1, HMGA1, ARHGEF10L, HSPA8, RPN1, IRF2BP2, FBXO42, ENC1, GPRC5B, MPP7, PALD1, RTF2, CDYL2, CD33, GPR27, E2F1, CSNK1E, PDIA4, RNF122, ATP6V1F, PLEKHN1, SLC5A10, VEGFA, RNF34, RNASET2, KIF22, FSCN1, TMEM63C, CDK5RAP2, SH3BP4, ARSG, TADA3, RAP1GAP2, SH2D1B, HLA-DOA, ANKRD22, CELSR2, RNF126, KCNN3, ST3GAL5, DNM1, WDR11, AP5B1, C8orf58, GPX1, NIBAN2, SLC47A1, HOXA1, PARD6A, APEX1, RETN, S100A10, GLT1D1, TP53I11, PLCB1, JADE2, RSRC1, CASP2, ENTPD6, ZMAT3, VAV2, CANX, LYNX1, CAMK1D, CYFIP1, RGMA, APOBR, BCLAF3, TMEM43, IMPDH1, BPI, TOP1MT, RPS13, SRA1, XKR8, TUBB6, GZF1, TBC1D14, CEP78, KIF3A, NAP1L1, HDHD5, IFIT3, SLC35E1, BCL2L2, S1PR3, CES2, FAM32A, DAB2IP, HLCS, YTHDC2, EIF4E3, FZD1, BTF3, TNFSF13, SLCO3A1, SWAP70, MRPS18A, SETBP1, ABCA5, TMC4, SH3PXD2B, USPL1, RTL5, TMTC1, GCA, ARHGAP31, IER2, IFITM3, PCNX2, KCNK13, GFI1B, FGFRL1, SUN2, TNFRSF12A, DPYSL2, CSNK2A1, BLVRB, NEDD4L, HK2, INPP5D, PER3, NR3C1, HSD3B7, TAGLN2, HTRA1, PCBP2, HDAC7, ATP5ME, HDDC2, MTSS1, PAPSS2, ID2, SLC25A22, PLEKHA2, TMEM38A, TST, GRAP, TPM4, DHCR7, NDUFAF2, NIBAN1, ARHGAP23, SLC38A7, HLA-DRB1, PITPNM2, CTSK, NOXA1, CEP164, ATP10A, BCAT1, TBATA, KLF12, NTSR1, PARP12, IL31RA, NTAN1, NSMCE3, INSIG1, FAM117B, PRRG4, MAPRE2, PIK3IP1, MAF, PITPNA, NRROS, FBRSL1, CUX1, MYO7B, DEK, MRAS, ZNF142, CASP3, F11R, FCER1A, CHST10, CACYBP, CDK6, ELL, INPP5F, MLXIP, CDK2AP1, WDR48, SHB, IL4R, CELF2, GAS6, CDS2, SLC44A2, CNTROB, SIGLEC15, TMEM150B, TNFRSF10A, MAPK13, ZNF33B, SYNE2, SHLD2, CRLS1, ECE1, HAVCR2, HSD17B4, XPO1, TELO2, PRKD3, FANCA, SORBS1, SPATS2, MSC, ATOH8, PFKFB3, A1BG, OAS2, CKAP5, RIN1, WNT11, QSOX1, CFAP57, PTP4A3, ARHGAP25, ZNF76, IL13RA1, KANK1, SAXO6, DOK7, NRG1, LRRC4, RAB44, ADAM28, ADAM8, ASPH, SLC22A23, PTPN18, SLC38A2, LILRB2, NDUFB1, FCRL1, ARHGAP27, IRF2, GAPDH, MS4A4A, CTC1, RNF207, HSBP1, TNFSF8, ADAMTS5, RIPOR2, PTRHD1, PRCP, INPPL1, GPD2, ABCF2, ANKH, SLC43A1, SIGLEC10, RASD2, CD99, SMYD4, RHOC, CDC37, SERPINB1, NECAB3, CCNE1, NDRG1, SUFU, UTRN, GNGT2, SSBP2, TMEM255A, KAT8, CLEC4D, ZNF217, HOMER3, TRIM27, SEMA3A, DCTN4, RUNX1, JAML, MLXIPL, TPBG, SLC25A25, ZFAND1, TMEM80, CDK18, TMOD3, MYO7A, VPS53, CTNNBIP1, MMP25, HEBP2, PLK4, METTL9, C1orf162, ZBTB43, IFITM1, PNPLA6, FERMT3, WDR49, MTA2, C11orf96, ITM2C, TNFRSF8, MBOAT2, RARG, RTN4RL2, RPS19, CAMK2D, SLC25A37, PSMA6, MCL1, M1AP, BTG3, POP7, SHTN1, APOBEC3D, ACE, TIMM10B, ICAM5, TXN, TMUB1, NUP58, RFXAP, TCN2, GPR141, WASF2, CD47, SMTN, PGD, AASS, STING1, AXL, ZNF562, JMJD6, STAB1, KLF2, TALDO1, SERINC2, IL1R1, GSPT1, C20orf96, HSPA6, ZBTB49, ABCG1, IGF2R, PCCA, ADAM19, SLC25A33, FBXO38, CCDC88C, SNAPC3, TBCB, WHRN, CHST7, SDS, MAP4K2, SDF4, PIK3CG, NECTIN1, ACSF2, PARP8, MRPS35, ZNF367, WWP2, RASA1, TAF6, KDELR2, CYB561, ZNF48, SLC25A29, ZDHHC14, DENND4A, CCM2, SERPING1, AHCYL2, TSEN15, THBS3, STX4, TMEM70, PRXL2A, VKORC1, AFF2, PXN, UBASH3B, SLC2A5, RET, MMRN2, ACADVL, F5, TJP2, MTCH1, PLD1, SLC27A1, LPAR1, HBEGF, MICALL1, S100A12, NLRP12, PLCG2, SRGN, LDHB, NAA25, PON2, SLC22A4, IRAK2, CBX6, STAT1, CR1, P2RY1, GABARAP, TMEM51, NCOA2, CATSPER1, ITPKB, RALGDS, ACTN1, CERT1, GRN, CUEDC2, CD1D, RAB34, ARHGAP1, FLOT1, NOP2, PLIN5, CAPN15, ECE2, SLC37A1, IGF2BP3, BIRC3, YPEL3, HCFC1R1, ISOC2, SH3BP1, FHL3, GPNMB, CMTM1, ZBTB7C, SKP2, CSNK1A1, PDE4D, C2CD3, MXD3, RAPH1, SNAP23, NKX3-1, FCGR3B, EEPD1, TNFRSF10D, PKM, CEP120, ORAI1, ITGA5, TRIM14, MS4A7, MPP3, TGFBR1, TEX2, PTX3, FCGR3A, ERP29, PCBP1, TFDP1, SMYD2, TSPAN2, CARD19, THOC6, TGFBI, C16orf54, AGAP3, NOTCH2, CSTA, UBTD1, B4GALT5, LYST, EHD3, FLT3, ZHX1, NR1H3, DAD1, KCNC3, RAB27A, FMN1, SNX5, FUZ, LYN, PDIA5, KCNMA1, TARS1, TESC, DDX6, TCIRG1, TEF, GXYLT1, REPS1, EMILIN2, HERC3, SLC25A42, FABP5, CATSPERG, B3GNT8, APP, ST3GAL1, CAMK2G, CAPG, MARVELD1, GSE1, RNASE4, BLMH, PSD3, CD14, MAPKAPK3, RNF215, RIN2, ZNF335, ATP13A1, RAC1, TMTC2, FBXL5, SMC2, TLE3, SNAI1, UCK2, SPN, LRRC8C, BCKDK, PPA1, CALHM2, TBC1D1, VPS37B, PPP1R17, TLR7, SH3GL1, ALOX15B, CHST2, TECR, SRI, SLC45A1, LOXHD1, IKBKE, RASAL3, CKB, ZNF331, TFDP2, ADGRA2, CLMN, NDRG2, NCF4, SHOC2, SFI1, SEC14L1, NAB2, IGFBP6, ARHGAP24, ARSD, HRAS, ZNF395, SDC2, PLEKHM1, IL18, FAM193B, NRP1, CD93, MCM5, MS4A6A, GM2A, SP100, BATF, TRAF3IP2, MFSD1, CKS1B, SIRPB1, RNF185, MGLL, RRAS, FGF11, GAS2L1, LTA, PRRC1, SLC36A4, IFNGR1, EAF1, SGPL1, TNFRSF25, HDAC6, UCKL1, RPS24, LRMDA, ITGA7, VAV1, GPR183, UST, OPLAH, NLRP3, CBLB, GLE1, BTK, C3orf62, HNRNPLL, PANX2, IVD, MGAT4A, HGF, CDK2, JPT1, PLEKHG2, ARMC1, MSLN, PDE4B, SLC22A5, PDGFRB, POU2F2, APOBEC3A, E2F6, PLCXD1, NUMBL, DGAT2, CTSA, RMP64, PRADC1, CD74, ASPNAT, UNC13D, ZC3H11A, CLEC4F, ST6GAL1, KLF11, CDKN2AIP, CDIP1, PAQR6, TBC1D10C, KCTD15, FAM114A1, HS6ST1, RAB3IP, SCART1, AAGAB, PPM1N, SLC38A12, CASP7, PTPN6, PPIB, SEMA4B, MIOS, RAB11A, ZNF205, ZBTB4, NRP2, CRISPLD2, ADAM15, SCARF2, THOC5, DDX1, LGMN, MDK, POLR1B, GPT2, GPR153, SPAG9, INF2, PRR5L, GRPEL2, HDHD3, VLDLR, CSMD1, AK4, CNNM3, NFE2, BEGAIN, RYR1, RAB5IF, ME1, PTGFRN, TSPOAP1, SAMD1, IGSF6, TIMM13, CDS1, IFI27L2, PRIM1, KCND1, LETM1, VSIR, NCSTN, SNTB1, MTF1, AQP9, PITPNM1, SLC26A11, PHOSPHO1, SDK2, FN1, BAHCC1, P3H3, SIPA1L3, CCNY, CTCF, TREML2, PSTPIP1, PIEZO1, CPD, GPR174, SOCS6, VIM, TCEAL4, TM9SF3, ADD2, PI4K2A, EVI2A, RPS6KA4, ACVRL1, ZNF385A, CES3, SLC16A7, KLF10, ZNF3, IGFBP7, PSMD12, RBP7, RNASE2, IFITM2, FADS1, HSH2D, GPR155, DICER1, LAT2, CSF3R, SSBP4, UTP25, RHOF, PTK2, LTBP3, SNCA, ARL4C, CREG1, SLC18B1, NFIL3, CSF1R, CACNA2D3, NHSL3, ZNF219, PSMA1, LEPROTL1, ITGB7, STK32B, POU6F1, AGRN, DAPK1, SLC25A30, RSRP1, ADIPOR1, EMC10, CACNB3, PDSS2, HAAO, LRRC75A, SLC2A3, ZBTB7A, SNX25, IL21R, MGST1, RAD54L2, GPA33, OSBPL7, MCUR1, GGT7, LYZ, ICAM4, PLEKHH3, MSR1, ARHGAP30, KDELR1, VAPB, MBOAT7, SMOX, CDK20, BAHD1, MLKL, TPM3, SLC46A3, MMP19, RCN1, TPD52L2, MGST2, PKD2, DLGAP3, SLC2A9, CCDC47, FRMD4B, GPT, AACS, PLVAP, TMEM167B, LGALS12, ARHGEF11, ANAPC15, PTGES, TCTN2, NOL3, IER5L, SMPDL3A, PRKAB2, DDIT4, SLC19A1, DSC2, LGALS2, ZFTA, TYK2, VSIG4, CAVIN3, THRA, APBB3, TET3, RPA1, RAB11FIP4, CISH, PLBD1, AGTRAP, SUSD3, AKR1B1, NDUFB9, P2RY13, IRAG2, LIG1, PRNP, SYAP1, HEXA, SYT17, RPUSD2, ALS2CL, SHISA4, TINAGL1, PHF20L1, LILRB4, RPS6KA2, PLXNB1, BICRAL, TPCN1, MAFF, TCF3, TUBB, DHRS3, IMPA2, RNF4, MBLAC2, OGFRL1, RAB29, LIN9, PHLPP2, MAP3K6, ITGA4, ARID3A, CBL, TRIM7, PLAC8, EVA1B, ZMYND15, STARD5, QPCT, NHS, PAFAH1B3, FUOM, TMC8, MBD2, CBFA2T2, ADGRB1, TPT1, NOP56, RHOU, PLXNA1, CD209, TPRN, PPARD, SPRY1, RHPN1, DYNLT1, MICALL2, FBXL20, SLC16A6, RGS12, SNX18, RNF152, ANKRD17, FAM53B, OGDH, UIMC1, ID3, TEP1, TBKBP1, CD300LF, PLSCR1, CAT, DNAJB12, UTP11, ATP13A3, AMER1, KCTD20, NECAP2, ZFPM1, SESN1, FCN1, MAP4, PPDPF, RABGEF1, RIPK3, IFIT2, CSF1, TMEM106A, LTBR, ZNF358, KIF21B, GPR160, ETS1, S100A8, ABCC3, ATP6V0A1, SMU1, DNAJC10, SLC22A15, GNG7, DGKE, IVNS1ABP, LMTK2, FAM20C, RABGAP1L, CEACAM1, ILRUN, OSM, TNF, CEBPD, NMD3, TOR1B, TRPM4, TTC7A, AGTPBP1, ALAD, MLC1, MCFD2, IRAG1, GGTA1, TMEM184B, ENG, DGKA, ADM, ZNF436, SORD, CIMAP1B, PLA2G7, CIROZ, BACE1, LIN7A, SIDT2, SVIL, P4HB, ATG101, CACNA2D4, FCGR1A, TMEM91, TMEM158, HAPLN3, CIDEB, ATP6V1B2, PRKAG1, RDX, FOXO1, ZNF467, ZBED11, HYCC1, FPR2, EIF3G, TSPAN4, GAB1, HLX, CBX7, RNASE6, APOBEC3C, ENDOD1, MYO1D, TRANK1, TMTC4, SMAD2, UHMK1, CD300E, RAB20, CLEC6A, SPHK1, SLC4A2, CEP170, KNDC1, B3GNT5, CFAP46, AREG, SLC35D2, AOAH, ZNF512, CLEC4A, DNMT3A, QTGAL, CREBZF, DNAAF9, CCSAP, LANCL1, NR1D1, REEP3, SACK1G, GH1, NUDT15, TCEAL1, CASP5, PTGER4, TMED10, ISL2, FUT7, TFEB, MYCL, GYS1, EVL, SEMA4A, PLCL1, ATN1, TIAM1, SAMD4A, GOLM1, EIF4G3, PTOV1, DOCK1, SAT2, PFKL, SPTBN5, HSPH1, THOC7, CENPU, CTIF, BST1, C17orf107, NOD2, WIPI1, SP1, ASAP3, PFDN2, CRTAP, CPAMD8, CTSC, TRIP10, CAPN1, NFATC3, ACAA1, MPST, LGALS9, PHF19, NFKBIZ, ANXA8, LST1, OS9, MARCO, KIAA1958, CPVL, MN1, NEDD4, RBM47, ADAMTSL5, CCDC159, PRKACB, DLG4, MSRB1, TCF7L2, SLC2A6, EVC, BASP1, SPINT1, GSN, DYRK2, XBP1, MYO18A, SLC43A2, HAUS3, SORBS3, SYNGR1, DOCK4, FZD2, TAF4, SNX33, NAIP, PABPC4, DBN1, EHBP1L1, CDKN1C, L3MBTL3, RASGRP2, POLR3D, RILP, SRGAP3, LRRC75B, TRAK1, RCAN3, CIRSR, EIF3M, SH3BP2, BLTP3B, NOL4L, ZNF428, SCARB1, FLT3LG, MPZL2, FAAH, PPP1R3B, GADD45G, DIP2A, GABARAPL1, GRK3, KCNQ1, CMIP, TNFRSF1A, H2AC25, EPS8, IQGAP3, PARP1, FAM117A, DGKD, DMWD, SPRED1, WWP1, TRMT2B, PXYLP1, SEMA4C, RUBCNL, POLR2A, PCSK5, CLTCL1, S100P, CYP4F22, HAUS4, ITGAM, STIM2, CD1A, GPC4, ZNF592, DNAJB5, ZNF496, LAMP5, PDE8B, PROK2, SLC12A4, RNF19B, NCF1, ARK2N, CD9, PLPPR2, CREBL2, FAH, HLA-DMA, PTPN13, MARCHF5, PRRT4, RAB40C, PC, PALM, YPEL2, PLCD1, CFAP45, PIP4P2, RAP2B, PTMS, RFTN1, ICOSLG, LRP1, TMEM220, ZNF703, OAF, CRIM1, RDH5, RMC1, ABHD3, SH2D3C, MVB12B, CCNYL1, NEURL1, ARHGAP22, RFX2, SELL, DTX4, CDC23, PCGF5, DUS2, RAD18, PXMP4, PARP2, CYB5R1, BATF3, MITF, ATP5MJ, ATP1B1, CENPE, PLA2G4A, KIFAP3, ENSA, DSTN, FBLN1, LPGAT1, PTPRN2, BCL2, DRAM1, MARF1, SMAD6, MYO15B, RHOBTB3, PTPRE, CEBPB, PARP15, PFKP, H2AZ1, SCRN1, KIF5C, HEG1, PGLYRP2, SPMIP4, GNA11, GPR137B, GNA15, NFE2L3, SLC25A45, CD59, GMIP, CD1B, SCARF1, OPTN, VAT1, FAM20B, PNMA3, SEZ6L, PLIN3, NQO2, CCL24, DSE, TANGO2, NRIP3, FAM222A, ITGAX, TLR2, CXXC5, CSRNP1, NAA50, FBN2, HEATR5B, CHRNA7, PTTG1, HSD17B11, TSHZ3, RPLP1, VMA22, PPP6R2, LNPEP, H3-3B, TMEM273, ZHX2, PDLIM7, POLR2L, CPM, PTPN7, CD163, NKIRAS2, HPSE, DLG5, WFS1, DCAF17, PSMD6, NFAM1, LY86, WARS1, CAMK1, KIF13A, ALOX5AP, PLAU, PRKCH, NT5DC2, ARHGAP29, NSMCE2, JAG1, SMIM3, LRG1, L1TD1, TRMT6, GFOD1, ACAP1, GSTM4, PADI4, NKG7, CYP27A1, PCTP, TRAM2, LAMC1, SERINC5, BTBD9, DDAH2, ALDH2, C1orf174, GPSM1, AFDN, MMP24OS, UBALD2, ADA, REEP4, PHTF2, TMEM102, KIFC3, HJURP, EIF2S3, CLIC1, HSD17B13, NECTIN2, F13A1, NCS1, SOCS2, CLIP2, TBC1D23, MAFG, PPIF, SFXN3, PATL2, IL12RB1, EML4, SKI, INSR, GLIPR2, DLL1, OSBPL9, DNAJB11, PYGL, MNDA, ITLN1, CXCL3, IFITM10, RALGPS1, TTLL4, CHD9, SEMA3F, CRTC3, LDHA, MYLIP, DZIP3, FGD3, CD58, ZDHHC18, TBC1D8, SH3BP5, COPA, CDH23, GPX3, CYFIP2, IFI44, CAMSAP2, CYP1B1, ZBTB40, STARD13, PPARGC1B, ARRDC4, PTPRJ, GNG2, HOMER2, CITED4, PDE2A, HLA-DRA, LMTK1, RELL2, MBNL1, VMO1, ZC3H12A, PID1, MRI1, TBC1D10B, NFYA, TM6SF1, LBR, BAG6, FAM131B, STMP1, HCN2, RABGGTA, PRR5, HES4, TPGS1, LTB4R, LILRA1, CSK, SLC6A8, CYP2S1, TGFA, CIPC, SLC2A1, YBX1, TGIF1, MYOF, CX3CR1, FIBCD1, CDC42EP4, HDAC1, NFIX, AGPAT3, KRT5, NIPAL4, GPATCH11, CLEC10A, TSTD1, FAM20A, VNN2, NUCB2, FKBP9, CD1C, SMIM13, LAMB3, ELL2, PDLIM5, HADHB, TRIB1, GALNT10, NHERF2, RPIA, PAG1, RFLNB, SCYL1, DAGLB, DYSF, SCN4B, AP2A1, GLRX, TOGARAM2, GPX7, CLEC4E, DRAP1, NLRP6, SLC29A1, RUNX3, HSPA5, ID1, DCUN1D3, ASGR1, IL27RA, CYSLTR2, ABCC6, MAP3K13, VEGFB, COMT, PICALM, ANKRD9, SMPD3, GBE1, PLAGL1, GRAMD4, CKAP4, PMP22, RBBP8, MUC13, ELMO2, STX3, VPS54, RASA4B, USP15, ADAMTS2, SLC6A16, ANXA6, PTGDR2, EPHX3, APMAP, R3HDM4, C9orf78, ZNF296, LIX1L, SQOR, SIGLEC1, ZNF532, C10orf105, SLCO4C1, PPP1CA, TCTA, CSF2RA, SDR39U1, SEMA6C, ANAPC1, UGP2, BIN2, PLD4, NME8, ANPEP, GUCY1B1, TCF7, RIMKLB, RAPGEF6, ZNF668, RINL, POMGNT1, EMB, NOTCH3, PKN1, APLP2, SNAI3, RAB3D, HAUS8, SLAMF7, ARHGAP10, LTB, ATP6V0E2, SCPEP1, CWC25, TAGLN, SSR1, GSTA4, TMEM8B, ARHGEF18, THEM6, HLA-DMB, RABEP1, TBCD, HNMT, NT5C, CLMB, LGALS8, YBX3, MAPK1, PECAM1, CXCL1, ENTPD1, APBB2, LIMK2, RITA1, FPR1, MOV10, NFATC1, FAM167A, LY6E, NOTCH1, CMTR2, ELANE, MINDY3, FHOD1, PHETA1, ARHGEF40, FNDC3B, TRIM8, SLC17A5, TNFSF12, PER2, SGSM2, C3, STIM1, GGT1, FOXP4, PLP2, TOM1, ANKLE1, CLEC3B, PDP1, CCDC106, DMPK, TMC6, HLA-DQB2, TBL1X, TMEM205, TRIM62, ABCA2, UFC1, NAALAD2, SGPP1, NETO2, PPT1, ACY3, RAPGEF1, MARCHF9, PADI2, MGAM, P2RX1, BIN1, CYB561D1, TEDC2, SLC2A14, HCST, ITPR3, CDK2AP2, ANG, COTL1, ABI3, PLCD3, THBD, ERCC8, KCTD3, THBS1, SGSH, GABBR1, TMPO, CLEC5A, PTGES3, APOL4, KCTD13, TMEM192, MICAL1, SLC35E3, FOSL1, DIDO1, ST14, HP, ANKFY1, ZNF629, MYO1G, KCTD9, CSGALNACT1, MRNIP, EMP1, OXER1, TRPM2, ATP6AP2, ZFYVE9, ZCCHC24, NRXN2, ZC3H12C, ZNF697, IZUMO4, ADGRE1, ANKS1A, SNX9, ODF2, CNPY4, CDKN1A, DPYD, CLIP4, NISCH
